Paper: PMC8454465
Source: Rummagene, which extracts columns of genes from supplementary tables. Genes are given as human symbols even where the study used another organism, and not in the table's order.

Column: fonc-11-708900.nxml--Symbol
Caption: were correlated with patient overall survival. The hazard ratio and p-value are shown in **Table 3**  Univariate and multivariate analyses of prognosis-related KIFsHRKIF11KIF14KIF15KIF18AKIF18BKIF20AKIF20BKIF21BKIF23KIF2CKIF4AKIFC1
Genes (13): MKI67 KIF20A KIF2C KIF11 KIF23 KIF20B KIF15 KIF18B KIF18A KIFC1 KIF21B KIF4A KIF14

Column: fonc-11-708900.nxml--Characteristics
Genes (13): KIF11 KIF18B KIF18A KIF23 KIF20A KIFC1 KIF4A KIF2C KIF21B HR KIF20B KIF14 KIF15

Column: DataSheet_1.doc-0-Symbol
Caption: of pancreatic cancer. A guided flowchart of the strategy and methodology is shown in **Supplementary Figure 3**  Click here for additional data file
Genes (10): KIF20A KIF2C KIF4A KIF14 KIF22 KIF23 KIF25 KIF16B KIF15 KIF11

Column: DataSheet_1.doc-1-A
Caption: of pancreatic cancer. A guided flowchart of the strategy and methodology is shown in **Supplementary Figure 3**  Click here for additional data file
Genes (8): KIF11 KIF14 KIF2C KIF18B KIF18A KIFC1 KIF15 KIF20A

Column: DataSheet_1.doc-1-B
Caption: of pancreatic cancer. A guided flowchart of the strategy and methodology is shown in **Supplementary Figure 3**  Click here for additional data file
Genes (7): KIF15 KIF18B KIF2C KIF14 KIF23 KIF20B KIF21B
